Gene lists read by software from the paper's tables and supplementary files (Rummagene). Names were converted to human gene symbols, whatever the organism studied; row order is not kept.

Genes (224): TNFSF10, IL34, CXCL9, FGFR3, IRF7, MAP2K6, ITGB3, CXCR4, MRC1, ANGPT1, VDAC2, PAK1, GPRC6A, MYL2, PSMB4, ITGAV, TFRC, CCL11, CXCR2, MAPK11, CCR4, TNFSF15, PTK2B, JUND, SLC25A6, CTSL, RET, MAP2K1, CCNA2, FGF20, DNM1L, HSD11B1L, EIF4EBP2, CYCS, ARG2, MAPK12, ARG1, PLA2G4C, HIF1A, PPP1R12A, BMP4, PTAFR, RAPGEF4, CCND1, PSMD1, PSMD2, IL21, PSMD3, BCL3, DMBT1, SNRPD3, ATP6V1A, INHBB, B2M, CDK2, PIK3CG, BAD, ALDOC, PSMD6, VEGFB, TGFB3, PSMD12, CALR, SKP2, HKDC1, CTSB, XCR1, GLS, PSMB7, RILPL1, CCL20, NFKBIE, VCL, HSPA5, SERPINE1, HSPA4, THBS1, CEBPB, GNG2, TF, GADD45A, PRKCA, E2F2, PPP3CB, TUBB4B, HK1, PLCB1, CTSK, PIK3R3, GNAO1, TUBB, TAP2, E2F3, HSPB1, GNB5, PSME3, PGAM1, NCF2, SLC2A1, H2AX, PFKL, GRK7, CCND2, CEACAM7, GAPDH, ENO1, ALDOB, STAT3, PDHB, CXCL14, PSMB6, PSMD7, COL4A5, SUSD2, H2AZ2, GP9, IL17C, PLA2G4A, MAPK1, TXN, P2RY1, PSMB3, PSMB5, TNFSF14, LDLR, CD74, CLDN15, BMP3, PDHA1, LBP, ANTXR1, IL1B, CLDN34, HSP90B1, LDHA, GUCY1A1, C3, SLC7A5, EDA, HLA-DRA, TIAM1, GSTO1, PLCG1, TUBA1C, F2, UGT2A1, GHR, RBX1, NCF1, IFNAR1, EDN1, CSF1R, ORAI1, THBS3, CCK, NGFR, UGT2A3, BMP6, SCARB1, NCF4, EGFR, PDGFA, LIMK2, H2AZ1, PSMA2, MSTN, HLA-DPA1, TLR5, NOS1, VDAC1, CLDN19, CYBB, MGST3, NGF, ANTXR2, HGF, UGT2A2, JAM3, PSMA6, ENO2, IRF1, TNFSF12, MET, ACVR2B, PSMD13, PTGS2, ADCY6, ERBB2, PSMD14, VTN, EPAS1, CLDN10, CD36, G6PD, CD22, PLD1, GDNF, BMPR1B, MGST1, PIGR, COL4A6, RRAS, BMP8A, EPHX1, ARF6, GDF15, TCIRG1, CCNE2, CRB1, TUBA1A, PRDX1, FGF22, ITGA6, PFKP, POLR3D, MYL9, PSMB9, CYBA, FGF10, EIF4E, CDKN1B, IL7R, PRKCE, MRC2
Column: Table9.xlsx-Sheet1-Gene

Paper: PMC12440730
